Source: Rummagene, which extracts columns of genes from supplementary tables. Genes are given as human symbols even where the study used another organism, and not in the table's order.

Genes (5): CDK6, DCK, CD69, CDK4, CCNL1
Column: 13046_2025_3332_MOESM1_ESM.docx-4-Gene_name

Paper: PMC11863571
